Paper: PMC13528305
Source: Rummagene, which extracts columns of genes from supplementary tables. Genes are given as human symbols even where the study used another organism, and not in the table's order.

Column: NIHMS1509872-supplement-1.pdf-4-ASXL1
Genes (14): BRAF CALR EZH2 IDH2 JAK2 KIT KRAS MPL NOTCH1 NRAS PTPN11 RUNX1 TET2 TP53
